Paper: PMC11794296
Source: Rummagene, which extracts columns of genes from supplementary tables. Genes are given as human symbols even where the study used another organism, and not in the table's order.

Column: Table1.xlsx-BV-digenet-Gene
Genes (72): IL10, CRHR1, IL4, NODAL, SLC25A3, TLR4, ITGAX, DEFA1, HSPD1, IVD, FN1, MBL2, CST2, RPTN, PERCC1, NR4A2, HM13, DEFA5, CAMP, MAX, NUP62, AGRP, SQSTM1, MTA2, TNF, FLT1, PI3, ZAP70, IL6, SIGIRR, KHDRBS1, MTHFR, CRH, MPO, DEFB4A, ARTN, DEFA3, DEFB103A, IL1RN, ITGA2B, IL1B, HCN1, KLK3, CTNS, IL13, MMP8, CST1, TLR9, CCL2, MYD88, CXCL8, SLPI, SULT2A1, ELANE, CST4, GLA, PRF1, DCTN4, LYZ, IL36G, TLR2, DEFB103B, IL1A, TIRAP, CXCL10, IL7, CST3, GTF2H1, LINC02210-CRHR1, TLR7, CLSTN1, CRP

Column: Table1.xlsx-HPV-disgenet-Gene
Genes (399): PPIP5K1, CTSB, PSMA1, B3GNT3, TDO2, MLH1, MDM2, PML, PTGS2, NELL1, DEFB104A, APOBEC3G, UVRAG, TNFRSF1B, RELA, CCL11, MIB1, RBM45, ADH1C, IFNG, RASSF1, SDCBP, CTNNB1, APC, CD163, NXF1, CHEK1, ZAP70, MARVELD2, HSPB2, PGPEP1, NFKBIA, CDC25A, VIM, MTPAP, CASP8, FGFR1, SLC52A3, TMC8, PTEN, LIMD1, STING1, PSMB9, TFPI2, STIL, IL10, KIF20A, GORASP1, TIMP3, PAX1, JUNB, HSPB1, LYPD5, HLA-C, NR0B2, EP300, ANTXR2, MLH3, IFNA2, ARTN, LOC102724197, CXCL8, EVC2, BAG1, HSP90B1, MFGE8, BCL2, VAMP7, CDKN2A, ESR1, CBLIF, PTHLH, SPARC, TLR2, AGER, SULT2A1, CDKN2B, RAB40B, S100A10, MTREX, FUS, S100A1, RNASEL, POLD1, XRCC1, FHIT, MMP2, CCR2, CXCR4, KIR3DL1, TAP1, HLA-DRB1, FCGBP, FOS, HLA-DQA1, ENTPD1, MMP8, CHEK2, CEMIP, MTA1, PECAM1, IL2, PPP1R14B, IFI16, SERPIND1, PTPN11, IFNA1, FGF3, MKI67, SPINT2, CD274, LPIN1, ASAP2, FOSL2, HLA-A, ANXA5, PSMD9, POLI, TFRC, ZNF516, CDK1, HLA-DQB2, RETN, DEFB4A, PDAP1, TLR4, SMUG1, RHBDL1, TPT1, ARHGEF7, AGRP, CDH1, PRNP, SPP1, IL4, MMP11, GNAS, ID1, CFTR, SMAD3, SDC1, PIK3CD, SELE, DEK, PCNA, CIB1, MOK, DEFB104B, SMG1, GGTLC3, CIP2A, VTCN1, PTTG1IP, SERPINB2, RB1, TP63, FLNB, GNAO1, CDK4, DOCK8, TNC, TLR3, NCR1, MRPS30, DEFB4B, KIT, CA9, IFNB1, USO1, HOXB2, CSF2, REV1, MYCBP2, TYMS, E2F1, CYP1B1, SLC12A9, SOS2, RRBP1, MT2A, PAPOLA, IL17RA, MRE11, PEG3, SLPI, SRSF2, KLRC2, ISG15, THBS1, DUT, GEM, ARRDC3, FOSB, DNMT3B, TGFB1, IL6, MGP, HMGB1, MPG, SYK, CLCN3, CRP, FAS, HSPB6, IL1B, OR2AG1, ITGA6, PMEL, TLR9, KRAS, PTCH1, SOCS1, IL1A, STAT3, ANXA2, MMP12, YAP1, CCNA1, AMACR, OGG1, CD68, FGFR4, ZNRD2, NT5E, JAG1, S100B, IFNL3, CAV1, IFNA13, ERBB2, WNK1, HLA-DQB1, RP9, RINT1, GSTT1, ATM, CXCL12, HRAS, IL19, RBMX2, METTL9, KLRD1, GHRHR, TP73, MSH2, NQO1, FGFR2, PGR, COMMD3-BMI1, FOXP3, SLC25A20, IGFBP3, CDKN3, DAPK1, RARA, ACTG1, LCN2, GGT1, LIG4, HSPD1, PDLIM7, CA2, CCND1, PIK3CB, MT-CO2, JUND, DGCR8, CCL2, TERT, MGMT, BMI1, GSTM2, TNF, BAX, SERPINB4, ERBB4, HGF, GSTM1, CYP2E1, MRC1, MTHFR, WNT11, IFNL4, CCR5, CD63, CXCL9, MCL1, STK11, EGFR, CKAP4, PLCE1, CCL22, PYCARD, RPE65, ACP3, ANXA3, TUSC2, RHOH, BTG3, PISD, PTK2B, ASAP1, KRT19, CD82, SOX2, BUB1B, CLSPN, TP53, SFN, PSMB8, TIAM1, DNMT1, ENO1, CDK6, TAP2, CDK9, SEC14L2, HLA-G, DEFB1, SYT1, RRS1, GSTP1, INTS2, NFKB1, MBL2, RBM25, CXCL10, TSG101, TMED7, IFI27, TMC6, DCT, MICA, BRMS1, CCL20, BRAF, TLR7, CDKN1B, PARP1, PTPN6, SH3GL2, JUN, DHDH, IL33, AIM2, CD40, DPH1, CALR, ASCC1, CYP1A1, APOBEC3B, IL17A, HPGDS, MMP9, MIF, PDCD6IP, IL18, HOXB13, MUTYH, ERBB3, STS, BECN1, VEGFA, MYC, REG3A, AKT1, SALL3, ARHGAP24, PIK3CA, DCTN6, APOBEC3A, BRD4, ZNF395, CCL5, CFLAR, AKR1C1, STMN1, ATR, TLR8, TCHP, FLG, HLA-E, SERPINB3, FOXC2, MTOR, AGA, TICAM2, CDKN1A, PDXP, TMED7-TICAM2, PLAA, ATAD3A, LOC102723971, RNPS1, CD83, CUL2, DNAJA4, PIK3CG, HSPB3

Column: Table1.xlsx-HPV-genecard-Gene_Symbol
Genes (2008): MMP3, YAP1, SIPA1, RPL17, PDLIM4, PALS1, APOA4, PTBP1, MID1, PIAS1, PTGS1, BTG2, USP15, POMP, SLC52A3, IFNA4, AFP, IFI16, PTGER4, IGF1R, TGIF1, FGFR1, DUT, ERN1, MKRN1, CTLA4, TNFRSF10C, LTA, TLR9, HNRNPD, PLK4, MMP13, EDN3, MT-ND4, CD244, CASP14, NPPA, SERPINB2, RAD23A, ROR2, FAS, UBE2K, ANXA3, USO1, TGM2, RAB3GAP1, SNX11, HNRNPM, SDC1, HSF1, CYP2B6, SLC2A4, IL33, BUB3, CIAO2B, EIF2AK2, KDM5C, SIAH1, UGCG, CIITA, CTNNBIP1, SNX27, LPIN2, TRAF3, ZNF431, IFNL3, CREBBP, CIB1, ADH1C, CUL4B, CD86, AHSP, PITX3, AR, EXT1, AMBRA1, SP1, DAXX, SATB1, DEPTOR, NLRX1, NT5E, NUP93, DNAJA4, ITGA9, ADAR, JUN, TOPBP1, MMP1, PSMB8, SMC1A, S100A7, LTF, CFD, FOXD1, SYNGR3, GRK3, PRSS8, MMP7, S100A10, APOBEC3D, DNAL1, CD36, GSTP1, KIR2DL2, HSD17B1, ATP2A2, CCNA1, EGF, DNMT3A, RB1CC1, RNF168, SAE1, MAT2A, KCTD3, TLE3, ASB16, TBX2, CDC25C, GDF15, DLG4, FOXO1, SRC, ITK, FCGR3B, RPS27, GPD1L, DICER1, BARD1, NFIX, ACKR3, INSR, CD209, CTSB, LRP2, SNN, ZER1, INHBA, MTOR, ARID1A, STK11, CEBPB, IL3, NECTIN4, CDC16, EIF4A3, PAX6, CCNA2, TNFRSF10B, SFN, DCAF7, B3GNT3, SYP, INSYN1, SMAD4, BCL3, POLR2L, PES1, CAPN3, CDH2, NOVA1, RASA1, IFNAR1, SOD1, PDE5A, SIPA1L1, DCLK1, MAGI1, ITGB1, NACC1, RNF114, SIRT1, GMNN, CD4, IL32, KLRG1, CHEK1, RETN, GPT, CLU, SH3RF1, TRIM15, YES1, HSPG2, SPRR2B, ACTB, ZNF804B, TP53BP1, H1-1, HPSE, MICA, NUP153, MMP2, SH2D1A, ADCY8, HDAC9, ESR1, MAP2K2, RANBP17, RPSA, PIK3AP1, PIK3CG, PPIG, RPL13A, NRAS, DAZL, YWHAG, BIRC3, AP3B1, KAT5, RASGRP1, AHR, KRT76, UCHL3, SORBS2, SERTAD1, H3C6, SFRP2, IDO1, CRTC2, SLC23A2, PLK1, TGFA, CSF2, ARMC5, ANXA4, GPS1, PLCE1, APOBEC3F, PPP2R1B, INSM1, SFRP4, CDC42, RLN2, E2F5, SAP30, HK2, NSD1, SLX4, RFC2, KLHL1, HIPK2, HAVCR2, KLK7, ANAPC7, CZIB, FGF4, FXYD5, CAV1, NRIP1, HIC1, LNX1, BID, RCN2, CXADR, LRRC56, ANXA8L1, CDK2AP1, TSC1, SLC5A8, POLE, SUZ12, PPP2R1A, SPRR1B, CDKN1B, NKX2-8, TBXT, CCR7, VEGFA, TRAF3IP2, RELA, SPRR1A, SRSF4, KLRC2, PRMT5, TRPC6, FZR1, TIMP3, TIRAP, PLA2G6, GTF2B, ZBTB20, UCK2, DPYD, CXCL1, IRAK1, SEPTIN9, IFNG, BRCA1, PSEN1, CHCHD2, RITA1, RAB7A, ZBTB43, STX8, CHAF1A, MYCN, ARRDC3, TPT1, CXCR2, COPS5, ROCK1, IRX1, EIF2S1, HPN, UBE2Q2, BHMT, MPO, PIK3R1, YWHAZ, H3-3B, CCL3, FLT1, MT1F, TUT1, CAT, CDC73, KCNA5, CMTM1, POLA1, MAGI3, CCHCR1, GRK2, CDT1, ACTC1, GPR87, SNRPA, DNAJB1, LOC112694756, RCC1, CDH13, KRT18, EIF4E, ZBTB17, DUSP11, PRKAR1A, KIR2DS4, CANX, YBX1, MCM2, AP3D1, IL17A, MYO1B, MCL1, SIRT6, AXL, TMC2, PNPO, GTF3A, FABP5, ZMAT3, HOXC13, ODC1, KITLG, CXCL11, PTPN21, LY6D, MAP3K9, AURKB, NR4A1, IL6, PRDX2, CA9, BST2, M6PR, LAMC1, FLNA, SMAD3, GPC1, SGCB, KMT2E, CXCR5, MAPK14, ATG12, DDB1, S100P, VRK2, CUL3, PARP1, AHNAK, PLAGL1, SH3GL2, STING1, MCM3, STK4, RFXANK, SLC9A1, LRR1, LGALS1, IFNL4, CEACAM1, ZBTB48, TRUB1, KCNB1, MLH3, LGALS7, CR2, DCLRE1C, ALDH1A1, CLPTM1L, FANCA, SLC2A2, KIF20A, N4BP2L2, HECW1, NCAPH, WDR17, MET, TRIP12, S100A4, TNC, CSTF2T, BLACAT1, SNW1, GAL, LRPPRC, RBL1, EIF4EBP1, BIRC5, HTRA1, WNT1, ACP3, PLEK2, CAPZA1, CYP2A6, KRT17, ULK1, NANOG, RAC1, MYB, MMP8, NFIB, COPZ2, MAP1LC3B, HMGB1, CCNL1, E2F3, SOX10, PDGFA, MSH2, APOBEC3A, TSC2, SLIT3, ZNF582, DAB2IP, NCOR1, OVGP1, UBE2L6, KCMF1, DLL1, CTBP2, MACROD2, TLCD3A, SERPINB4, PTGER3, KIR2DL4, CTSD, SCGB1A1, APC2, S100A12, FOSL2, ASB17, NCR2, KIF14, NFX1, PTPA, SMYD2, BIRC7, RIGI, RARRES1, PLK2, GLI3, PSEN2, KIR2DS5, ABCB1, CD1A, SCRIB, NDFIP1, GTF2A1, DEFA3, IL12A, TPP1, UCN2, CDKN1A, PDZRN3, TRIM28, SOD2, KIT, SRPK1, LHPP, LETMD1, LBR, ITGB8, CCL20, POU4F1, SALL3, EIF4B, VIL1, IFNK, BRD4, HERC1, LAP3, CYB5D2, VPS35, TIA1, CYP24A1, FOXM1, TJP1, TRIM9, CASP3, KCNH1, KRT19, TAOK2, SIVA1, UCHL1, BUB1B, NFKB1, CXCR3, EGFR, TMEM87B, TFAP2C, TNF, TNFRSF18, SMG1, NLRC5, CCDC8, TAP2, IL1A, SARM1, H3C7, KLHL2, IL24, GALR2, RBPJ, PIM1, RBBP4, SOX2, CRP, NOX1, CYP2J2, HOXC8, HPGD, HERC5, HTRA2, XIAP, IRF3, MBP, USP26, LIN54, KLHL18, S100A9, GJA1, TRAIP, TENT2, CCND1, VIM, EBAG9, MMP11, WEE1, ALPI, UBC, FANCC, HSP90AA1, VPS4A, TRAF2, SASH1, USP46, ARPC1B, IFNGR1, CLDN1, GPS2, RAG1, PPARG, KPNA2, NUTM1, FOXP3, TUBA1B, KLF10, DNMT1, CCDC7, UBE2L3, CASP9, MST1, SULT1E1, FKBP5, KAT2A, IFNA14, UHRF1, ALOX12B, RPA1, H3C11, MPG, VHL, MAML1, LRIG2, WRAP53, CCNE1, APOBEC3B, ACKR1, KMT2D, POSTN, NEDD8, MDM2, LBP, TNFRSF1A, BDNF, EIF5A, WDR48, CSMD1, KLF13, EPB41L3, AGER, EPC1, KCNK3, UBR2, ABL1, GDPD3, FOXO3, LIMD1, NME1, SETD2, TGFBI, RAB2A, UGT2B17, ISG20, PSMB10, PSMC1, TLR2, PAX5, IDH2, LGR6, RNF25, CD276, HNRNPC, ERCC4, FHL2, FBXO33, MIF, EDN1, IL18R1, PMAIP1, TNFAIP1, KRT8, IRF1, PRDM1, MT2A, MZF1, CAGE1, CCL5, TASOR2, IL18BP, IFITM1, DDB2, ASB3, SAP30BP, TLR5, PML, FADD, VTCN1, SPARC, TFAP4, CYP26A1, DES, TCF3, HLA-DQB1, TNFRSF1B, POU2F3, FBXL6, PLXNA2, IL2, DDX5, IL6R, HIF1A, FANCD2, HS3ST2, HSPB1, MIS18BP1, MAGT1, LAMP1, HLA-C, NCSTN, TFPI2, DKKL1, JUP, CSF3R, PGK1, CORO1A, IFNA10, IVL, OGG1, COPS6, SCN8A, SQSTM1, GSTM1, GFAP, TFRC, IL17RA, SPIRE2, CSK, PCDH1, LIMA1, DEFA5, SERPINE1, CCL2, MSH6, ZBTB9, DHDH, ZNF516, SERPINB3, PTPN11, RANBP1, CD28, DDX11, DROSHA, FOLH1, PCNA, F2R, PAOX, TFAP2A, KIR2DL5A, RGS1, LOXL2, H3C2, ATF1, SNAI2, FAT1, HOXB13, XRCC1, CD83, TGM4, TMC4, TNFAIP3, CCR5, UBR4, CUL1, IL2RB, SOCS6, MELTF, NR1H2, UNG, LOXL4, HGF, PDIA4, DNM2, DHX35, MAPK8IP1, SIX1, IL18, RNASEL, POU2F2, SPINK1, CHN1, TCN1, KLHL20, ATAD3A, L1TD1, TP63, H6PD, TMC7, HNF4A, SMARCB1, LDHA, CD70, H3-3A, IFNA5, RNF10, HDAC7, RNASE7, PEBP1, ZBTB44, HLA-DPA1, IFNA21, PTPN6, BRIP1, SHKBP1, ASCL1, IFNA13, DNAH8, MYOF, SMC5, POU2F1, CD74, GHSR, SCO1, CDK9, MATN2, RIPOR2, SVIL, HUWE1, KISS1, POU5F1, TNFRSF4, TMPRSS2, PIK3R2, HOPX, LIN28B, MT3, CKAP2, ITGA6, CYP1B1, LIG4, ITGB4, BCAP31, GUK1, VDAC1, IQANK1, FANCG, TNFSF10, TANC2, NAE1, PTPRR, ANGPT1, CDKN2B, TRIM32, SAMD9, VEGFD, FANCF, KIR3DS1, ANO9, PTPRN, JAK3, APEX1, ZEB1, EBF3, TAX1BP1, MUTYH, IL17F, YY1, MAPKAPK2, PMS1, TAP1, PPP1R13L, CDH8, SOCS2, RPL3, RPL13, TLR4, IKBKB, RARA, EPHX1, FANCE, NUSAP1, KIR3DL1, FLCN, E2F1, PKP1, BCL2, ERCC2, ABT1, SAG, ANXA2, SCYL1, SHBG, RXRA, NCKAP1L, SOCS1, KLK6, SLC2A1, IQCE, CGB3, NTSR1, NUP62, FOXA1, HNRNPA2B1, NCR1, FUT8, LAMC2, ARHGAP35, CALCOCO2, NOTCH2, PRL, PTPN13, IL4, PSIP1, UBR5, SNAPC1, CSF1, RB1, CYP1A2, E2F2, PRDX3, FGFR2, SESN1, LAMC3, H1-0, PIWIL2, VDR, CUL2, ARIH1, FEM1C, CASP8, BAD, PRKCE, CD34, ZNF268, AURKA, DUSP19, CRABP2, CASP12, KCNQ4, HMGB2, MMP10, TGFB1, ZNF574, EEF1A2, CLIP1, IL23A, ERCC1, RAC2, TNFSF12, ST14, AP2A1, XRCC3, IGF2BP2, TET1, ARRB2, TIAM1, SHISA5, CAPN1, GALR1, HTR2C, USP33, GDNF, PRKAB1, ZBTB42, CIP2A, BRCA2, WAPL, ZMYND10, IL27, DCAF15, BAG3, IL7, AKT3, DCAF4, SPINT2, KDM2B, PEG3, HNF1B, BSG, DUOX2, NAP1L1, MAP1S, PRKACB, NRP2, AKR1C3, KRT7, ZNF395, TTF1, MLH1, KRT15, CYP2D6, ATG7, G6PD, FXR1, WRN, FGFR3, QKI, CSF3, CCNG1, KLHL11, PCBP2, RPS3A, CCNB1, IFNA8, LELP1, PTGER1, CD40LG, RNF20, TOMM34, PRKCI, YKT6, CXCR4, ZBTB35, KDM5A, BMI1, TNFRSF12A, ZBTB10, ANXA5, USP12, PSENEN, HDAC4, WT1, NR3C1, EDNRA, CYB561A3, TIMP1, NDUFS2, TUG1, ACTL6A, AP1M2, MRTFA, KLHL4, SAFB, HNRNPK, APC, TYK2, B2M, TNRC6B, ARHGEF26, IL2RA, C1orf74, TOP1, ADAM17, ALDOA, HLA-DPB1, GNB2, SYK, CDK4, OBSL1, WWTR1, ECM1, PRMT1, PARD3, GP5, KIR2DS1, NOS3, CD24, CYCS, BAK1, TIGIT, SOX17, TDP2, CALD1, ANXA1, ZBTB32, SPTBN1, SST, CDK19, AKIP1, TKT, PDIA3, ATM, ETV4, HR, RHOD, CEP68, NHERF1, DOCK8, DLG1, KEAP1, ANAPC5, MMP9, ICAM1, KIR2DL1, UBE2E3, SSBP3, DTX1, LIPC, PAX1, APOBEC3H, PDCD6, MME, TCF21, KAT2B, SDCBP2, FBXW7, ATR, RPS19, IL5, NTRK2, ERBB2, BIRC2, TLR3, THRB, IL10RA, CD8A, SYTL1, JUNB, IFNA2, DCAF6, CCDC39, HMGA2, HLA-DQB3, PPP1CC, NAA15, NOP53, TGFBR2, CD47, KIR3DL3, TGFB2, CCND3, MUL1, CD44, STK31, NFIC, RUNX3, CHD6, SIRPA, U2AF1, LTO1, POLI, PRKAA1, HLA-G, CSPG4, PPARD, HLA-DRB1, PDGFB, IBSP, SOAT1, SEC61G, LGALS9, IFNL1, MATR3, LAMA5, HLA-B, CTNND1, NR4A2, TRPC1, FGF2, TRIM72, MGAM2, FLG, MELK, ADAM10, SOX1, PTK2B, GSN, H1-5, TREX1, ZBTB16, PLAU, APOBEC3A_B, DMD, RIPK1, GC, PPIB, IGF1, JAM3, HNRNPAB, CNBP, RAP1GAP, IL22, H3C14, RAD54B, GTF2H4, SYVN1, H3C10, PRPF8, SULF2, KCNIP3, BAP1, DSP, MAP3K14, MYBL2, DHFR, LARGE1, IFNA7, PAX8, LMNA, PDCD6IP, BMP2, C12orf71, AOPEP, NKX3-1, EZH2, NIPSNAP1, CHGA, GATA3, ELOB, NKX2-1, PABPC4, KLRK1, SERPINB13, KRT26, MAP2K1, PAK2, TPX2, CCR2, TWIST2, CXCL14, FANCL, MTR, MTRR, NDUFA13, PTGER2, ABL2, RAB6C, ID3, PPP2CA, PDCD1LG2, GPNMB, ITPKC, DSC1, EREG, KCNS3, XRCC5, UBE2D1, CLDN18, NLRP1, CDC20, IFIT1, WWOX, PIP, ZNF219, CD80, TMEM45A, IFNGR2, LCN2, AKT2, CARMIL2, ASB2, SPIRE1, PRKD1, RAB40A, ERBIN, SYCP2, TMC3, HSPA5, SLPI, TGM3, CBX3, VCP, FURIN, HLA-DQA2, TAF1, SLC6A4, POMC, DFFB, TADA3, CDKN1C, SMURF2, EID1, FIP1L1, ETV7, FBLN1, HSPA1A, CSNK2A2, TRIM21, CCL8, CTTN, SPINK5, TLR8, MARK1, BMP6, STEAP2, DKK1, SFRP1, MTHFR, MGRN1, CST6, MUC1, CNR2, KCTD13, ARRB1, DKK3, TAX1BP3, CADM1, INS, USP1, H3C3, ASB4, MXD1, IGFBP5, IFNLR1, BRAF, RNF40, EPHB6, LGALS3, RPS6KB1, NBN, SPRR2A, STAT3, VWF, CYBA, FHIT, GSTT1, PCGF5, NUMA1, BTBD1, AZGP1, DNASE1L3, PADI4, NF1, TMEM106C, DNMT3B, CLIC4, EPHX2, ASB13, LIN9, ATP6V0A1, ELANE, SCRN2, AIFM1, IRF9, C1QBP, ABCC1, KLHL35, PTTG1, CEBPA, ING3, SPINT1, KLHL9, PTPN14, UBE2D3, LOX, SLC16A1, HMCES, PXN, EZR, TTK, RRM1, SDC4, HES1, TRIM54, CYP3A4, CEMIP, THBS1, SAMHD1, STAT2, ROMO1, TMF1, CDH17, CALR, UBAC1, USP4, SPCS2, TNPO1, ANO1, HNRNPA1, IFNA16, EPHB4, BTC, TYMP, RBP1, PDZRN4, FCGR2A, COX5A, MRE11, ERV3-1, CSTF2, USF2, NPPB, RINT1, H3C8, CEACAM7, WNT7B, PTGS2, FOXP4, RPL6, LIAT1, IFNA6, CD200, LIF, LAG3, PIK3CA, POU4F2, STAT1, MKI67, TP73, TOP2A, CASZ1, ROCK2, RAB15, TPRKB, DYNLT1, EIF3F, FKBP6, PAK1, AQP8, FGFR4, PIGU, VEGFB, RAB40C, HNRNPH1, FBXW11, HSPA8, FGFBP1, CYP27B1, HLA-A, HSP90B1, SHMT1, IL1RN, ARL2, GRK6, KPNB1, TXN, SKOR2, APBB3, TSG101, CHERP, FBXL7, ZBTB7C, PATZ1, MT-ND1, CTNS, TIMP2, MARCKSL1, CD1D, TCFL5, MAL, HELLS, HEXB, CDK8, GADD45GIP1, NELL1, SRSF3, LARP1, SRSF9, LHX8, DDIT3, CSNK2A1, DAGLB, KLHL22, CD226, UNC13D, BCL2L11, WDR1, TTL, GPX1, RHOC, MAP4, SULF1, PABPC1, MMP14, BCL11B, RNF2, GLUL, UBE2D2, CXCR1, SLAMF6, IFNA17, ACTN4, MUC12, KLK3, ADGRE5, POLDIP2, MUC16, ITCH, HMGN2, GIPC1, LAMA3, SLC16A4, NF2, PATJ, CD63, SERPINF1, NDRG1, AIM2, ERAP1, TMC8, ZBTB8A, KAT7, TFAP2B, XK, CRNN, XRCC2, CRAT, AIMP2, BGLAP, AXIN1, PRKACA, CDKN3, NUCLEOLIN, RNF11, POLB, AOC1, SMAD2, CD79A, TAF6, MAPK8, CD207, LORICRIN, TNFAIP8, NOS2, CTNNA1, ATF3, H2AC4, KLHDC7B, CHEK2, AKR1C1, RHOH, TCF7L2, IRF2, KLHL26, PNISR, SMARCA4, TFDP2, BTBD10, CDK5, MUC5AC, RAD51, KIR2DS2, RPRD1B, GZMB, PSMB1, ATF4, MPND, PIK3CB, TNFRSF9, FIBP, KRAS, CPSF1, SETD6, IVNS1ABP, S100A2, IER3, HIP1, USP29, ELF5, PIWIL4, CAPNS1, IFI27, VSIR, GPN1, UBE2B, PCBP1, DHX9, TERT, DOCK5, CDC23, MYC, PSMB9, STAT5B, FASLG, KRT4, IL36G, IL1B, IGFBP2, CTCF, LATS1, TRADD, RBL2, CYBB, TNFRSF11B, OAS3, IFNAR2, TNIP1, HNRNPU, TSPAN31, HRAS, KNG1, BTRC, PSTPIP1, CHUK, COL27A1, RUNX2, TPD52, JAK2, TBK1, HOXB2, CD59, DCAF4L1, SLC4A4, MS4A1, LCK, MAPK10, HSPD1, MYLK, KIR2DS3, RECK, TRAP1, ELAVL1, MCM4, WNT11, KRT13, PRDM14, NCOA2, HBB, MMUT, CALB2, TOP2B, PI3, CD40, MCM7, FLT4, CTSF, CXCL12, PTPRC, MAPK3, SP100, ERBB3, MPP1, TCEAL1, ITPR3, IL9, H2BC12, KIR2DL3, NR0B2, LRP1B, WNT7A, USF1, HP, ELF3, ASB6, CDK1, LITAF, TRAF1, MNAT1, CEACAM5, USP9X, CENPM, CDK2, CNR1, JUND, MPDZ, RAB40AL, TINAGL1, PSMC4, RICTOR, DYRK1A, ORC2, FGF1, PTCH1, TEAD1, IGF2, MAOB, ARHGEF16, EP300, RHOA, HAX1, CYP2E1, H3C1, RHOG, MAN2B1, BLTP3A, TRIM22, UBE2C, TEP1, BBC3, FLT3LG, TRIP13, HSPA4, TRAF5, RRM2, RPA2, GATA2, LRSAM1, KLHL6, IFNA1, SMAD7, HTR1A, MTA1, H2AC8, KLK5, TAFA4, HOXA9, EDNRB, BTG3, SKP2, CCL16, MGA, NAT2, EPCAM, YPEL3, DYNLT3, NCR3, EXO1, CCND2, XPO1, RELB, PLIN3, SRSF1, ITGA1, PKN1, DNAJA3, CLDN7, TRAF6, MAOA, PTEN, AREG, USP11, ENO2, TPBG, KIR3DL2, PRR15L, RARB, SPP1, EFNB1, BCCIP, UCHL5, LRIG3, CLSPN, TACC3, CD55, F13A1, PLAT, KCNMA1, ZFP36, SKI, RPS27A, IL12B, RARS1, G6PC3, LAMB3, SERPINB9, LONRF2, PKM, NDN, CCDC106, DAZAP2, RANBP10, NFKBIA, IL1RAPL2, TYMS, CDC6, RFC5, CD151, S100A1, CDH1, RPL22, UNC93B1, RNASEH2A, CUX1, RARG, HLA-DQA1, OGT, CXCL10, IPO5, TBX3, APOBEC3C, TNFRSF10A, CDH15, PTTG1IP, IRF7, LXN, H3C4, HTATIP2, CYP2C9, ZNF141, GSDME, KRT5, NPM1, NSMCE1, DEFB1, FGF7, CFLAR, PSMB5, CXCL8, RPL7A, DYRK3, TBP, GAPDH, GNAS, ALOX15B, FREM1, KLRB1, UBE3A, HDAC6, SMPD1, UBTF, PSMD4, CYP1A1, THAP11, PIK3CD, KDM3A, ERBB4, SERPINB1, PTOV1, VKORC1, KDR, EFNB2, PABPC3, PDPK1, XPC, SF1, TOX4, RNF26, CDKN2A, REV1, TPP2, EPS15, KDM6A, UPP1, PIGF, KRT10, HMGA1, IFRD1, UQCC1, IL4R, HS3ST3A1, GRP, CD93, CCL19, MEST, ERG, KDM6B, MAPK1, DLAT, RASSF1, MAVS, CD163, RUBCNL, TNFRSF10D, STAT5A, SELENOW, DCT, UBE2A, MARVELD2, FOS, DEK, ANXA11, PPP4C, E2F4, RNF135, S100B, AKT1, JAG1, NQO1, RPTOR, SLC30A1, CA2, PGR, TACSTD2, BRF1, CTDSPL, DEFB103B, CD274, FOSB, FOSL1, YIPF4, TOB1, PCGF1, CPEB1, UBE2I, NFATC1, SMYD3, MTHFD1, RPL10, PLK3, UBB, BTBD2, CACUL1, MARCHF8, DAPK1, ENOPH1, RFC4, TEAD4, ZYX, PITX1, NHERF2, LRIG1, TM4SF1, KLF4, C1D, OSM, POLR1C, ZBTB14, LEP, RAB9A, ESR2, KRT16, CD69, GP6, MGMT, XBP1, CLEC10A, CHD8, SPRR3, PTPN4, RBBP8, CREB1, HOXC9, DUOX1, STMN1, ING1, BCL2L1, WDHD1, KRT9, CTSK, GALNT5, STAT6, CD82, TAPBP, HBEGF, BANP, NOTCH1, RRM2B, S100A8, FYN, OSMR, MAGEA3, BAG1, ELK4, OAT, ISG15, TTF2, LUC7L3, TBX6, TMEM54, IL6ST, TGFB3, KRT20, GRIN2B, OGN, BAX, MFNG, TFDP1, ID1, DCAF8, PTPN3, RAN, F2RL1, PRKN, NEURL1, RAF1, EEF1G, GLIS1, CSTA, USP14, FCGR3A, RNF41, SLC7A11, NFE2L2, HDAC2, FBXO22, HDAC1, CGAS, SP3, PSCA, TBC1D5, CDK6, PI4KB, TXNIP, CAMP, TRIM25, SNX17, MBL2, NR2C1, VEGFC, PTGES, ZNF471, MMP12, NCOA1, EEF1A1, METTL3, TP53, MDM4, DNAJB11, LAMTOR5, SDCBP, IFNB1, CYP19A1, APOBEC3G, BCL2L2, CLEC12A, GADD45A, CFTR, PUM1, DEFB4A, ACE2, TAPBPL, H2BC12L, CTNNB1, KRT14, SMOX, SNAI1, PDCD1, FGF3, ZNF598, CD9, TRIM3, EYA2, MRPL28, KLF5, TMC1, TGFBR3, HLA-E, TGM1, CMTM6, SIRT2, PPARA, ECD, DTL, ALDH2, SDC2, IL10, KIF7, CD14, USP7, BCL6B, IGFBP3, KLHL23, C9orf57, P2RX7, SMC6, CDK2AP2, CDC25A, ACY1, DLG3, PPIA, CYLD, CENPC, H4C5, SRSF2, KRT1, PSMD9, KLHL25, TRAF4, PTK2, ETS2, RLBP1, H3C12, TMC6, SCG2, TMPO, GLI1, POLH, E2F6, TLR7, TGFBR1, DPM1, NDUFA5, GSK3B, TRPC4, ENO1, ASGR2, CDX2
